Gene lists read by software from the paper's tables and supplementary files (Rummagene). Names were converted to human gene symbols, whatever the organism studied; row order is not kept.

Genes (5): CCL2 GAPDH IFNG NOS2 TNF
Column: HEP4-5-1555-s006.docx-0-Gene
Caption: were purchased from FASMAC (Kanagawa, Japan). The primer sequences are listed in Supporting Table **S1**  Table S1  Click here for additional data file

Paper: PMC8435281
